Gene lists read by software from the paper's tables and supplementary files (Rummagene). Names were converted to human gene symbols, whatever the organism studied; row order is not kept.

Genes (20): FGF17, FGF1, FGF7, FGF21, FGF13, FGF14, FGF23, FGF5, FGF6, FGF18, FGF11, FGF8, FGF9, FGF4, FGF22, FGF16, FGF12, FGF20, FGF10, FGF19
Column: cancers-13-01360.nxml--FGF_Subfamily
Caption: FGF8, FGF17, FGF18, one endocrine subfamily (FGF15/19, FGF21, FGF23) and several homologous factors (FGF11-14) (**Table 1**)  The classification of FGF ligands and their corresponding FGFRsFGF1(paracrine)FGF2 (bFGF)FGF4(paracrine)FGF5FGF6FGF7(paracrine)FGF7(KGF)FGF10FGF22FGF8(paracrine)FGF17FGF18FGF9(paracrine)FGF16FGF20FGF19(endocrine)FGF21FGF23FGF11(Intracrine)FGF12FGF13FGF14

Paper: PMC8002748
